Paper: PMC6650413
Source: Rummagene, which extracts columns of genes from supplementary tables. Genes are given as human symbols even where the study used another organism, and not in the table's order.

Column: 41598_2019_Article_47034.nxml--Protein_domain
Genes (6): KCTD17, KEAP1, KLHL12, KLHL2, KLHL3, SHKBP1
